Paper: PMC11209856
Source: Rummagene, which extracts columns of genes from supplementary tables. Genes are given as human symbols even where the study used another organism, and not in the table's order.

Column: v319.xml-Table_1-IFN
Genes (28): IFNA13, IFNL4, IFNA4, IFNL2, IL10RB, IFNA21, IFNE, IFNA7, IFNG, IFNGR1, IFNA10, IFNL1, IFNA6, IFNA1, IFNAR1, IFNB1, IFNW1, IFNA17, IFNK, IFNA14, IFNA8, IFNA16, IFNL3, IFNLR1, IFNGR2, IFNA2, IFNAR2, IFNA5

Column: v319.xml-Table_2-IEI
Genes (16): TICAM1, STAT2, TLR3, UNC93B1, IKBKG, TYK2, IL10RB, IRF9, IFIH1, TBK1, IRF7, JAK1, TLR7, TRAF3, STAT1, IRF3
